Gene lists read by software from the paper's tables and supplementary files (Rummagene). Names were converted to human gene symbols, whatever the organism studied; row order is not kept.

Genes (20): ISX, ABCG2, ABCG8, ABCG5, CD36, CETP, APOB, INSIG2, BCO1, APOA1, ABCB1, CYP26B1, GSTP1, ELOVL2, CXCL8, BCO2, IRS1, CLPS, ABCA1, COBLL1
Column: media-1.pdf-4-Unnamed_0

Genes (14): GJA5, SORBS2, ALDH7A1, GOLGA6L2, RNF111, MED16, CYCS, RAPGEF1, ATF6, SALL1, SORBS1, TRIM44, TENT5A, IGSF11
Column: media-2.xlsx-Supplementary_Table_S5-Unnamed_9

Genes (15): CYCS, IGSF11, TRIM44, RAPGEF1, GJA5, SALL1, TENT5A, GOLGA6L2, ATF6, R3HDM4, RNF111, SORBS2, MED16, ALDH7A1, SORBS1
Column: media-2.xlsx-Supplementary_Table_S6-Nearest_Gene

Paper: PMC11703293
